Gene lists read by software from the paper's tables and supplementary files (Rummagene). Names were converted to human gene symbols, whatever the organism studied; row order is not kept.

Genes (19): GABRB3, GABRA4, GABRB2, GABRQ, GABRP, GABRA2, GABRG3, GABRA1, GABRB1, GABRA3, GABRD, GABRA5, GABRG2, GABRR2, GABRR1, GABRG1, GABRR3, GABRA6, GABRE
Column: 1756-0500-5-91.nxml--Entrez_Gene_symbol
Caption: and open reading frame (ORF) of GABA receptors. The results are presented in Table **4**  Predicted microRNAs targeting 5'-UTR, ORF and 3'-UTR region using miRWalk softwareGABRA1GABRA2GABRA3GABRA4GABRA5GABRA6GABRB1GABRB2GABRB3GABRG1GABRG2GABRG3GABRPGABRDGABREGABRQGABRR1GABRR2GABRR3

Paper: PMC3296612
